Paper: PMC11224223
Source: Rummagene, which extracts columns of genes from supplementary tables. Genes are given as human symbols even where the study used another organism, and not in the table's order.

Column: 41598_2024_66079_MOESM1_ESM.pdf-5-Abbrev
Genes (22): OR2T1 OR14K1 OR8B12 OR52E6 OR5K4 OR5M10 OR1N2 OR52E8 OR10V1 OR6C1 OR6M1 OR10G9 OR1L3 OMP OR6C4 OR2C1 OR11A1 OR5P2 OR51A2 OR4K15 OR2B6 OR56A3

Column: 41598_2024_66079_MOESM1_ESM.pdf-12-Abbrev
Genes (9): TAS2R7 TAS2R60 TAS2R41 TAS2R20 TAS2R42 TAS2R50 TAS2R3 TAS2R1 TAS1R1

Column: 41598_2024_66079_MOESM1_ESM.pdf-13-Abbrev
Genes (16): MTF1 OR1A2 SLC11A2 TFRC OR2J2 SLC40A1 OR52D1 TRPA1 OR1A1 OR56A4 OR5K1 TRPM5 SLC48A1 OR1G1 OR2M3 LCN2

Column: 41598_2024_66079_MOESM1_ESM.pdf-15-Abbrev
Genes (7): OR1G1 OR1A1 MTF1 OR2M3 OR2J2 OR1A2 OR5K1
